Source: Rummagene, which extracts columns of genes from supplementary tables. Genes are given as human symbols even where the study used another organism, and not in the table's order.

Genes (9): LMX1B, PIP, TFAP2B, TRPS1, SCGB2A2, MUCL1, MGP, CYP4Z1, NAT1
Column: 13058_2022_1569_MOESM4_ESM.xlsx-TCGA_tumor_common_gene_met_corr-Supplementary_Table_S3_Correlation_between_protein_and_mRNA_levels_of_9_candidate_genes
Caption: coefficient > 0.5, FDR < 0.05 between protein and mRNA expression levels (Additional file **4**)  Additional file 4. Table S3. Correlation between protein and mRNA levels of 9 candidate genes

Genes (16): FSIP1, PIP, CYP4Z1, CST9, ANKRD30A, MGP, MUCL1, LMX1B, FGF10, SCGB2A2, ANKRD30B, TRPS1, NAT1, ADIPOQ, NPY1R, TFAP2B
Column: 13058_2022_1569_MOESM3_ESM.xlsx-TCGA_tumor_common_gene_mets-Supplementary_Table_S2_Expression_change_of_17_genes_in_paired_breast_cancers_and_their_metastases
Caption: in Fig. 2. We first performed differential gene expression analysis between breast carcinoma and 2**3**  Additional file 3. Table S2. Expression change of 17 genes in paired breast cancers and their metastases

Paper: PMC9598034
